Paper: PMC7649975 (part 3 of 4)
Source: Rummagene, which extracts columns of genes from supplementary tables. Genes are given as human symbols even where the study used another organism, and not in the table's order.

Column: mmc7.xlsx-GMP-Unnamed_0
Caption: Table E6
Genes (840): AAK1, ABO, ACTR2, ADA, ADAR, ADIPOR1, AIF1, AIG1, AKAP13, AKIRIN2, ALG5, ALKBH5, AMD1, ANAPC16, ANKRD28, ANP32A, ANP32E, ANXA1, AP1M1, APBB1IP, APP, ARF1, ARHGAP15, ARHGAP30, ARHGEF2, ARHGEF6, ARID4B, ARL2BP, ARMC5, ARMCX1, ARMH1, ARPC1B, ARPC3, ARPC5, ASAH1, ATOX1, ATP2C1, ATP5F1D, ATP5IF1, ATP5MC2, ATP5ME, ATP5MF, ATP5MJ, ATP5PB, ATP6AP1, ATP6AP2, ATP6V0A2, ATP6V0B, ATP6V1E1, ATP6V1G1, AZIN1, B2M, BAALC, BCAT1, BCL7A, BCLAF1, BEX2, BEX3, BEX4, BID, BIN2, BLOC1S1, BLVRB, BNIP3L, BPTF, BRK1, BST2, BTF3, BTG1, BTG2, BUB3, BUD31, BZW1, C12orf57, C12orf75, C16orf54, C1QTNF4, C22orf39, CALHM6, CALM3, CALR, CAPZA2, CARHSP1, CASP6, CAVIN2, CBX1, CCDC12, CCDC124, CCDC34, CCDC66, CCDC82, CCDC85B, CCDC88A, CCNB1IP1, CCND3, CCNDBP1, CCNG1, CCNL1, CCT6A, CCT8, CD164, CD24, CD300A, CD34, CD37, CD38, CD44, CD52, CD63, CD69, CD74, CD79A, CD79B, CD9, CD99, CDC123, CDC40, CDCA7, CDK13, CDK4, CDK6, CEBPB, CELF1, CELF2, CENPT, CERS2, CFD, CHCHD2, CHCHD7, CHMP1B, CHMP4A, CHPT1, CHST11, CHTOP, CIAO2A, CIRBP, CITED2, CKS2, CLIC1, CLNS1A, CLU, CMPK1, CMTM7, CNOT7, COMMD6, COMMD7, COMT, COPS3, CORO1A, COTL1, COX17, COX20, COX6A1, COX7A2, COX7A2L, COX7B, COXFA4, CPNE1, CREBZF, CRYGD, CST3, CTBP1, CTSA, CTSD, CTSS, CTSW, CUX1, CXCR4, CXXC5, CYB5R3, CYBA, CYBC1, CYCS, CYRIB, CYTH2, CYTL1, DAZAP2, DBI, DCAF13, DDX24, DDX5, DDX54, DDX6, DHX36, DNAJB6, DNAJC15, DNAJC8, DNM1L, DNPH1, DOCK2, DOCK8, DPP7, DPY30, DUSP1, DUSP6, EBPL, ECH1, ECHS1, EDF1, EEF1A1, EEF1B2, EGFL7, EIF1B, EIF2AK1, EIF2S3, EIF3E, EIF3L, EIF4A1, EIF4A2, EIF4A3, EIF5, ELF1, ELOB, EMC3, EMC6, EMD, ENO1, ENSA, ENY2, EPB41, EPC1, EPRS1, ERCC1, EREG, ERGIC1, ERH, ERP29, ERV3-1, ETHE1, EVL, FABP5, FAH, FBL, FERMT3, FHL1, FKBP11, FKBP4, FMNL1, FNBP1, FOXN3, FOXP1, FRMD4B, FUS, FXYD5, FYTTD1, GABARAPL2, GAMT, GAPDH, GATA2, GCA, GDI2, GET1, GGNBP2, GHITM, GLO1, GLRX, GLRX5, GLUL, GMCL1, GNA15, GNAQ, GNB2, GNG5, GPAA1, GPX4, GSTO1, GSTP1, GTF2F1, GUK1, H1-10, H1-2, H1-3, H2AC25, H2AC6, H2AZ1, H3-3A, H3-3B, H4C3, HACD4, HBB, HCLS1, HCST, HDDC2, HIGD2A, HINT1, HLA-A, HLA-B, HLA-DMA, HLA-DPB1, HLA-DQB1, HLA-DRA, HLA-E, HMG20B, HMGA1, HMGB1, HMGB2, HMGB3, HMGN2, HMGN3, HNRNPA1, HNRNPA3, HNRNPK, HNRNPM, HOPX, HP1BP3, HPGDS, HSD17B10, HSD17B12, HSP90AA1, HSP90AB1, HSP90B1, HSPA5, ICAM3, IDH2, IDH3B, IDS, IFITM3, IGF2BP2, IGFBP7, IGLL1, IKZF1, IL18, ILF2, ILK, IMPDH2, IQGAP2, IRF3, ISCA2, IST1, ITGB1, ITGB2, ITM2B, JPT1, JUNB, KIF5B, KLF6, LAMP1, LAMTOR1, LAMTOR2, LAMTOR4, LAPTM4B, LAPTM5, LARP1, LCP1, LCP2, LDHA, LDHB, LIMD2, LIMS1, LNPEP, LONP2, LSM14A, LSM3, LSM5, LST1, LUC7L2, LY6E, LYL1, LYN, LYPLA1, LYZ, LZIC, MACROH2A1, MAD2L2, MAF1, MAGED2, MAP1LC3B, MAP7, MAPK1IP1L, MARCHF6, MARCKSL1, MAT2B, MATK, MAX, MBNL1, MBOAT7, MCL1, MCM7, MCRIP2, MCUB, MDM4, MEST, MFSD1, MGST2, MIF, MIS18BP1, MKRN1, MLEC, MLXIP, MOB1A, MOB4, MPC2, MPG, MPHOSPH8, MPP1, MRE11, MRPL17, MRPL24, MRPL28, MRPL34, MRPS18C, MRPS26, MRPS34, MRPS6, MSN, MSRB3, MT-ATP6, MT-CO2, MT-CO3, MT-ND4, MT-ND4L, MTPN, MYC, MYL12A, MZB1, N4BP2L2, NAA38, NACA, NAP1L1, NARF, NAXE, NCF1, NCKAP1L, NCOA4, NDUFA12, NDUFA13, NDUFAF3, NDUFC2, NDUFS6, NDUFS7, NDUFS8, NEDD8, NENF, NFE2, NFKBIA, NHLRC3, NIBAN3, NICOL1, NIPBL, NIPSNAP1, NME1, NOP10, NOSIP, NPDC1, NPM1, NPW, NREP, NRIP1, NSL1, NSMCE1, NSUN5, NT5C3A, NUCB1, NUDC, NUDT4, NUDT8, NUP58, OARD1, ODC1, ORAI2, OST4, OSTF1, PABIR2, PAK1IP1, PAK2, PAPSS1, PCBD1, PCBP1, PCBP2, PDIA4, PFDN1, PGAM1, PGLS, PGRMC1, PHIP, PIN1, PIN4, PLEK, PNISR, POLE3, POLE4, POLR2E, POMP, PPDPF, PPM1G, PPP1CA, PPP1CB, PPP1R12A, PPP1R15A, PPP2R5C, PPP4C, PPP6R1, PPT1, PRDX2, PRDX5, PRELID1, PRKAR1A, PRKCB, PRKDC, PROM1, PRR13, PRSS57, PSMA4, PSMA6, PSMA7, PSMB2, PSMB3, PSMB6, PSMC1, PSMD3, PSMD4, PSMD6, PSME3IP1, PTMA, PTOV1, PTP4A2, PTPMT1, PTPN18, PTPN2, PTPN6, PTPRC, PTTG1, PYCARD, PYCR2, RAB10, RAB11A, RAB13, RAB32, RAB34, RAB4A, RAB7A, RAB8A, RAC1, RAC2, RACK1, RAD23A, RALB, RALBP1, RAN, RAP1A, RAP1B, RASGRP2, RASSF1, RBM17, RBM23, RBM26, RBM6, RBM8A, RCHY1, RCSD1, REL, RER1, REXO2, RFLNB, RGS10, RGS19, RHEX, RHOA, RHOF, RHOH, RIPOR2, RNASE2, RNASEH2C, RNMT, ROMO1, RPA1, RPIA, RPL10A, RPL12, RPL13, RPL14, RPL17, RPL18, RPL18A, RPL19, RPL22, RPL23, RPL24, RPL26, RPL27A, RPL28, RPL29, RPL3, RPL30, RPL31, RPL32, RPL35, RPL35A, RPL36, RPL36A, RPL37, RPL37A, RPL38, RPL5, RPL6, RPL7A, RPLP0, RPLP1, RPN2, RPS10, RPS12, RPS14, RPS15, RPS15A, RPS17, RPS18, RPS19BP1, RPS2, RPS20, RPS21, RPS23, RPS24, RPS25, RPS29, RPS3, RPS3A, RPS4X, RPS5, RPS6, RPS7, RPS8, RPS9, RPSA, RRP7A, RSF1, RSU1, RTN3, RUNX1, S100A4, S100A6, S100A8, S100A9, S1PR4, SAT1, SCAF11, SCAND1, SCP2, SDCBP, SEC31A, SEC61G, SEC62, SECISBP2, SELENOF, SELENOP, SELENOS, SELENOW, SELL, SEMA4D, SEPHS2, SEPTIN6, SEPTIN9, SERF2, SERINC3, SERPINB1, SERPINB6, SERPINE2, SERPING1, SF3B1, SF3B2, SF3B5, SF3B6, SFPQ, SH3BGRL, SH3BGRL3, SHARPIN, SIAH2, SKAP2, SKP1, SLC25A36, SLC25A37, SLC25A5, SLC38A2, SLC39A3, SLC40A1, SLIRP, SMC2, SMC4, SMCHD1, SMG1, SMIM24, SMIM26, SMIM3, SNAP23, SNCA, SNRPC, SNRPG, SNU13, SNX2, SNX3, SNX6, SON, SOX4, SPARC, SPATC1L, SPCS2, SPINK2, SPN, SQSTM1, SREK1IP1, SRGN, SRP14, SRPRA, SRRM1, SRSF5, SSBP2, SSNA1, ST13, STAT5A, STMN1, STOM, STX7, STXBP2, STXBP3, SUB1, SUMO1, SUPT16H, SUPT4H1, SURF1, SVIP, SYF2, SYK, TACC3, TAF7, TAGLN2, TAL1, TALDO1, TAOK3, TAX1BP1, TCF4, TCL1A, TFRC, THOC3, THUMPD1, TIA1, TIMM10, TIMP1, TLE4, TLE5, TLK1, TLN1, TMA7, TMBIM4, TMBIM6, TMED3, TMED4, TMEM126B, TMEM14B, TMEM14C, TMEM167A, TMEM219, TMEM243, TMEM50A, TMEM59, TMPO, TMSB10, TMSB4X, TNFAIP8, TNRC6B, TOMM22, TOP1, TOP2A, TOP2B, TPI1, TPM3, TPM4, TPR, TRA2A, TRABD, TRAF3IP3, TRAPPC1, TRAPPC2, TRIP12, TRIR, TRMT13, TSC22D1, TSC22D3, TSN, TTC14, TTF2, TUBA1A, TUBA1B, TUBB, TUBB4B, TWF2, TXN, TXNDC17, TXNIP, TZMP1, U2SURP, UBB, UBE2A, UBE2E3, UBE2I, UBE2J1, UBE2L3, UBE2S, UBR5, UCP2, UPF3A, UQCR11, UQCRC2, UROD, USP15, USP16, USP8, VAMP8, VAPA, VASP, VDAC1, VDAC3, VIM, VKORC1, VPREB1, VPREB3, VPS28, VPS36, VPS37B, WAC, WASF2, WDR46, WDR74, WTAP, YBX3, YIF1B, YIPF3, YPEL3, YPEL5, YTHDF2, YWHAH, YWHAZ, ZBTB20, ZCCHC7, ZEB2, ZFP36, ZFP36L2, ZMYM2, ZMYM4, ZMYND11, ZNF706, ZYX

Column: mmc7.xlsx-Mitochondrial-Unnamed_0
Caption: Table E6
Genes (681): AAK1, ABRACL, ACADVL, ACP1, ACTB, ACTR2, ACTR3, AIF1, AKR1A1, AMD1, ANAPC11, ANAPC16, ANKRD12, ANP32A, AP1S2, AP2S1, APEX1, APLP2, APRT, ARF5, ARHGDIB, ARID4B, ARL6IP1, ARL6IP5, ARPC3, ARPC4, ARPC5, ATF4, ATF6B, ATM, ATP1A1, ATP1B3, ATP5F1A, ATP5F1B, ATP5F1C, ATP5F1D, ATP5F1E, ATP5IF1, ATP5MC1, ATP5MC2, ATP5MC3, ATP5MF, ATP5MJ, ATP5PB, ATP5PD, ATP5PF, ATP5PO, ATP6V0B, ATP6V0E1, ATP6V1F, ATP6V1G1, ATRX, B2M, BBLN, BCAP31, BCL11A, BCL7A, BLOC1S1, BRK1, BSG, BTF3, BTG2, BUB3, BZW1, C19orf53, CALM2, CALM3, CAP1, CAPZA1, CAPZA2, CAT, CBX3, CCND3, CCNDBP1, CCR7, CCT4, CCT5, CCT6A, CCT8, CD24, CD37, CD38, CD3D, CD3E, CD48, CD52, CD63, CD7, CD74, CD79A, CD79B, CD9, CD99, CDC42, CDC42SE2, CDK13, CDK4, CELF2, CFL1, CFLAR, CHCHD2, CHD9, CHMP4A, CIAO2A, CIAO2B, CKS2, CLEC2D, CLIC1, CLNS1A, CLTA, CMTM7, CNBP, CNIH1, CNPY2, COMMD2, COPE, COPS9, CORO1A, COX4I1, COX5A, COX5B, COX6A1, COX6B1, COX6C, COX7A2L, COX7B, COX7C, COX8A, CSDE1, CSNK1A1, CSNK2B, CST3, CXCR4, CXXC5, CYC1, CYCS, DBI, DDT, DDX18, DDX24, DDX39A, DDX3X, DDX46, DDX54, DDX6, DGUOK, DNAJB6, DNAJC7, DRAP1, DUT, DYNLL1, DYNLRB1, ECH1, EDF1, EEF1A1, EEF1B2, EEF2, EID1, EIF1, EIF1AX, EIF1B, EIF2S2, EIF2S3, EIF3A, EIF3E, EIF3F, EIF3H, EIF3I, EIF3K, EIF3L, EIF4B, EIF4E, EIF4G2, EIF5A, ELOB, EMP3, ENO1, ENSA, ERP29, ESD, ETFA, EVL, EZR, FAU, FIBP, FIS1, FKBP1A, FKBP8, FOXP1, FTH1, FTL, FUS, FXYD5, FYB1, GABARAPL2, GAPDH, GDI2, GLO1, GLRX, GLRX3, GLRX5, GLUL, GMFG, GNAS, GPSM3, GPX4, GRHPR, GSTO1, GSTP1, GTF2A2, GTF2H5, GTF2I, GTF3A, GUK1, GYPC, H1-10, H1-2, H2AZ1, H2AZ2, H3-3A, H3-3B, H4C3, HADHA, HBB, HCST, HERPUD1, HIGD2A, HLA-A, HLA-B, HLA-C, HLA-DMA, HLA-DPA1, HLA-DPB1, HLA-DQB1, HLA-DRA, HLA-DRB1, HLA-DRB5, HMGA1, HMGB1, HMGB2, HMGN1, HMGN2, HMGN3, HNRNPA0, HNRNPA1, HNRNPA3, HNRNPAB, HNRNPD, HNRNPF, HNRNPR, HPRT1, HSD17B10, HSP90AA1, HSP90B1, HSPA8, HSPB1, HSPD1, IDH2, IFI16, IFITM2, IGLL1, IK, IKZF1, ILF2, IMPDH2, ITM2A, ITM2B, JAK1, KHDRBS1, KRTCAP2, KTN1, LAMTOR1, LAMTOR5, LAPTM5, LDHA, LDHB, LEPROTL1, LRRFIP1, LSM3, LSM5, LSM6, LSM7, LSM8, LTB, LY6E, LYPLA1, LYZ, MACROH2A1, MAP1LC3B, MARCKSL1, MAT2A, MBD4, MBNL1, MDH1, MDH2, MDM4, MEAF6, METAP2, METTL26, METTL9, MICOS10, MIF, MIS18BP1, MMADHC, MOB1A, MORF4L1, MORF4L2, MPC2, MPHOSPH8, MPLKIP, MPST, MRPL20, MRPL33, MRPL51, MRPL57, MRPS18C, MRPS21, MSI2, MT-ATP6, MT-CO1, MT-CO2, MT-CO3, MT-CYB, MT-ND1, MT-ND2, MT-ND3, MT-ND4, MT-ND4L, MT-ND5, MTPN, MYB, MYL6, MZB1, N4BP2L2, NAA38, NAP1L1, NCF1, NCOA4, NCOR2, NDUFA1, NDUFA11, NDUFA3, NDUFA6, NDUFAB1, NDUFAF8, NDUFB1, NDUFB3, NDUFB6, NDUFB7, NDUFB9, NDUFC2, NDUFS3, NDUFS5, NDUFS6, NDUFS7, NDUFS8, NEDD8, NENF, NFKBIA, NGLY1, NHP2, NIBAN3, NKTR, NME1, NONO, NOP10, NOP56, NOSIP, NPC2, NSMCE1, NUCB2, NUCLEOLIN, NUDC, NUTF2, OAZ1, OST4, OSTC, P4HB, PA2G4, PABPC1, PAIP2, PAPOLA, PCBP2, PCDH9, PCLAF, PCSK7, PDAP1, PDCD6, PET100, PFDN2, PGAM1, PGLS, PHB2, PHF14, PHPT1, PIK3IP1, PLAC8, PNISR, PNRC1, POLR1D, POLR2F, POLR2G, POLR2I, POLR2L, POMP, PPA1, PPIA, PPIB, PPM1G, PPP1CA, PPP1CC, PPP1R2, PPP4C, PRDX1, PRDX2, PRDX3, PRDX5, PRDX6, PRELID1, PRRC2C, PSAP, PSMA1, PSMA4, PSMA5, PSMA7, PSMB1, PSMB3, PSMB6, PSMB7, PSMB9, PSMC3, PSMC5, PTGES3, PTMA, PTPRC, PYCARD, PYURF, RAB11A, RAB7A, RAC1, RACK1, RAD21, RAN, RAP1A, RAP1B, RBIS, RBM3, RBM8A, RBMX, RBX1, RCN2, RCSD1, REXO2, RHEB, RHOH, RNASEH2B, RNASEH2C, RNF7, ROMO1, RPA3, RPL10, RPL10A, RPL13A, RPL14, RPL15, RPL18, RPL19, RPL22, RPL22L1, RPL24, RPL27A, RPL28, RPL29, RPL34, RPL35A, RPL36, RPL37, RPL37A, RPL5, RPL6, RPL7A, RPLP0, RPLP1, RPS10, RPS11, RPS15, RPS16, RPS17, RPS19, RPS19BP1, RPS24, RPS26, RPS4X, RPS5, RPS7, RPS8, RPS9, RTN4, RTRAF, RWDD1, S100A4, S100A6, S100A8, S100A9, S1PR4, SAP18, SARAF, SAT1, SCAND1, SCP2, SDHC, SEC11A, SEC61G, SEC62, SELENOF, SELENOH, SEM1, SEPTIN6, SEPTIN7, SERF2, SERPINB1, SF1, SF3B2, SF3B5, SF3B6, SH3BGRL, SH3BGRL3, SIVA1, SKP1, SLBP, SLC25A3, SLC25A5, SLC25A6, SLIRP, SLTM, SMC4, SMIM26, SMS, SNRPB, SNRPC, SNRPD3, SNRPE, SNRPF, SNRPG, SNU13, SNX3, SOD1, SOX4, SPI1, SPINT2, SRGN, SRP14, SRP72, SRP9, SRRM1, SRSF2, SRSF3, SRSF7, SSB, SSBP1, SSBP2, SSNA1, SSR1, SSR3, SSRP1, STK17A, STK4, STMN1, STMP1, STOML2, STRAP, STUB1, STX7, SUB1, SUMO1, SUMO3, SUPT4H1, SYF2, SYK, SYPL1, TAF7, TAGLN2, TALDO1, TBC1D10C, TBCA, TCEA1, TCF4, TCF7, TCL1A, TECR, TFDP2, THOC7, TIMM13, TIMM8B, TKT, TLE5, TMA7, TMBIM6, TMED10, TMED2, TMEM123, TMEM14B, TMEM14C, TMEM160, TMEM165, TMEM256, TMEM50A, TMPO, TMSB10, TNRC6B, TOMM22, TPM3, TPR, TPRKB, TRA2A, TRA2B, TRABD, TRAM1, TRAPPC1, TRIR, TRMT112, TSPO, TTC19, TUBA1A, TUBA1B, TUBB, TUBB4B, TUFM, TXN, TXN2, TXNIP, TXNL1, UBA52, UBB, UBC, UBE2B, UBE2E1, UBE2E3, UBE2J1, UBE2V2, UBE3A, UBXN1, UBXN4, UCP2, UFC1, UGP2, UQCR10, UQCR11, UQCRFS1, UXT, VAMP2, VAMP8, VAPA, VBP1, VDAC1, VDAC2, VDAC3, VIM, VPREB1, VPREB3, VPS28, VPS29, WASF2, WDR83OS, WTAP, XRCC5, XRCC6, YBX1, YBX3, YPEL5, YWHAB, YWHAE, YWHAH, YWHAZ, ZBTB20, ZCCHC7, ZEB2, ZFP36L2, ZNF207, ZNF428, ZNHIT1

Column: mmc9.xlsx-Pro_Myelocytes-Gene
Caption: Table E8
Genes (1790): AAK1, ABI1, ABRACL, ACADM, ACADVL, ACAP2, ACAT1, ACIN1, ACP1, ACTB, ACTG1, ACTN1, ACTN4, ACTR2, ACTR3, ADAM10, ADAR, ADGRE5, ADI1, ADISSP, AGO3, AGPAT2, AHCY, AHSA1, AIF1, AIMP1, AIP, AK2, AK3, AKR1A1, AKR7A2, ALAS1, ALKBH7, ALOX5AP, ALYREF, AMD1, ANAPC11, ANAPC13, ANAPC15, ANAPC16, ANKRD17, ANKRD28, ANP32A, ANP32B, ANTKMT, ANXA1, ANXA11, ANXA2, ANXA4, AP1B1, AP1S2, AP2M1, AP2S1, AP3S1, APEX1, APLP2, APP, APRT, ARF1, ARF3, ARF5, ARF6, ARHGAP4, ARHGDIA, ARHGDIB, ARHGEF2, ARID1B, ARID4B, ARL1, ARL14EP, ARL2, ARL2BP, ARL6IP1, ARL6IP4, ARL6IP5, ARL6IP6, ARLN, ARMC1, ARMC10, ARMH1, ARPC1B, ARPC2, ARPC3, ARPC4, ARPC5, ASAH1, ASH2L, ATF4, ATF6B, ATOX1, ATP1B3, ATP5F1A, ATP5F1B, ATP5F1C, ATP5F1D, ATP5F1E, ATP5IF1, ATP5MC1, ATP5MC2, ATP5MC3, ATP5ME, ATP5MF, ATP5MG, ATP5MJ, ATP5MK, ATP5PB, ATP5PD, ATP5PF, ATP5PO, ATP6AP1, ATP6AP2, ATP6V0B, ATP6V0E1, ATP6V1B2, ATP6V1F, ATP6V1G1, ATP6V1H, ATP8B4, ATRX, AURKAIP1, AZI2, AZU1, B2M, B4GALT5, BABAM1, BAG1, BANF1, BAX, BAZ1A, BBLN, BCAP31, BCCIP, BCL11A, BEX1, BEX3, BEX4, BLOC1S1, BLVRA, BNIP2, BPI, BPTF, BRI3, BRIX1, BRK1, BSG, BST2, BTF3, BTF3L4, BTG1, BUB3, BZW1, BZW2, C11orf58, C12orf57, C15orf40, C16orf54, C19orf53, C1D, C1QBP, C1QTNF4, C1orf162, C5orf15, C6orf62, C8orf33, C9orf78, CACYBP, CALM1, CALM2, CALM3, CALR, CAMLG, CAMTA1, CAND1, CANX, CAP1, CAPG, CAPN1, CAPRIN1, CAPZA1, CAPZA2, CAPZB, CASP2, CASP4, CASP6, CAT, CBX3, CBX5, CCAR1, CCDC59, CCDC85B, CCL5, CCNB1IP1, CCND2, CCNH, CCNI, CCT2, CCT3, CCT4, CCT5, CCT6A, CCT7, CCT8, CD24, CD2BP2, CD37, CD38, CD44, CD63, CD7, CD74, CD84, CD99, CDC37, CDC42, CDC42SE2, CDC50A, CDC5L, CDC73, CDCA4, CDCA7, CDK1, CDK4, CDK6, CEACAM4, CEACAM6, CEBPB, CEBPD, CEBPE, CELF1, CELF2, CENPH, CENPX, CEP57, CEP63, CERS6, CETN2, CFD, CFL1, CFLAR, CHCHD10, CHCHD2, CHID1, CHMP2A, CHMP4B, CHPT1, CHST13, CHSY1, CHURC1, CIAO2A, CIAO2B, CIRBP, CIRSR, CISD2, CISD3, CITED2, CKLF, CKS1B, CKS2, CLASP2, CLEC11A, CLEC12A, CLIC1, CLNS1A, CLPP, CLTA, CLTC, CLU, CMC2, CMPK1, CMTM6, CNBP, CNIH1, CNIH4, CNOT6, CNOT7, CNPY2, CNPY3, COMMD3, COMMD6, COMMD8, COMT, COP1, COPE, COPS3, COPS6, COPS9, CORO1A, COTL1, COX11, COX14, COX17, COX20, COX4I1, COX5A, COX5B, COX6A1, COX6B1, COX6C, COX7A2, COX7A2L, COX7B, COX7C, COX8A, COXFA4, CPNE1, CPNE3, CPSF3, CPVL, CREB3L2, CREBZF, CRLS1, CSDE1, CSE1L, CSF3R, CSK, CSKMT, CSNK1A1, CSNK2A2, CSNK2B, CSRP1, CST3, CST7, CSTA, CSTB, CSTF3, CTBP1, CTDNEP1, CTDSP1, CTDSP2, CTNNB1, CTNNBIP1, CTSA, CTSC, CTSD, CTSG, CTSS, CUL2, CUTA, CXCR4, CYB5R3, CYBA, CYBRD1, CYC1, CYCS, CYRIB, CYSTM1, CYTH1, DAD1, DARS1, DAZAP1, DAZAP2, DBI, DCAF13, DCAF7, DCP2, DCTN2, DCTN3, DCTN4, DCXR, DDB1, DDOST, DDT, DDX10, DDX17, DDX18, DDX21, DDX24, DDX39A, DDX3X, DDX41, DDX42, DDX5, DDX52, DEFA1, DEFA1B, DEFA3, DEFA4, DEFB1, DEK, DENND10, DGKZ, DGUOK, DHDDS, DHPS, DHRS4L2, DHX15, DHX36, DHX9, DMAC1, DNAJA2, DNAJB6, DNAJC15, DNAJC5, DNAJC7, DNAJC8, DNMT1, DOCK10, DPH5, DPM3, DPP7, DPYSL2, DR1, DRAP1, DRC8, DSCC1, DSTN, DTD1, DUSP1, DUSP23, DUSP3, DUT, DVL2, DYNC1H1, DYNC1I2, DYNC1LI1, DYNLL1, DYNLRB1, DYRK4, EAF2, EBP, EBPL, ECH1, ECHS1, ECPAS, EDF1, EEF1A1, EEF1B2, EEF1D, EEF1E1, EEF2, EFTUD2, EID1, EIF1, EIF1AX, EIF1B, EIF2S2, EIF2S3, EIF3A, EIF3B, EIF3D, EIF3E, EIF3F, EIF3G, EIF3H, EIF3I, EIF3J, EIF3K, EIF3L, EIF3M, EIF4A1, EIF4A2, EIF4A3, EIF4B, EIF4E, EIF4EBP1, EIF4G2, EIF5, EIF5A, EIF5B, EIF6, ELANE, ELF1, ELOB, ELOC, EMB, EMC4, EMC8, EMD, EMP3, ENO1, ENSA, ENY2, EPB41, EPC1, EPRS1, EPS15, EREG, ERGIC3, ERH, ERP29, ERP44, ESD, ETAA1, ETFA, ETFB, ETFRF1, ETNK1, ETS2, EVI2A, EVI2B, EWSR1, EXD3, EXOSC5, F13A1, FAAP20, FABP5, FAM107B, FAM111A, FAM120A, FAM13B, FAM174C, FAM204A, FAR1, FASTK, FASTKD4, FAU, FBL, FBXL15, FBXO30, FBXO7, FCER1G, FCGRT, FDPS, FERMT3, FGFR1OP2, FIBP, FIS1, FKBP1A, FKBP2, FKBP8, FLI1, FLNA, FLOT1, FMC1, FOS, FOSB, FOSL2, FOXK1, FOXO3, FOXP1, FRG1, FRY, FTH1, FTL, FUNDC2, FUS, FUT4, FXYD5, FYB1, G3BP1, G3BP2, GABARAPL2, GADD45GIP1, GALNT7, GAPDH, GCA, GCSH, GDI2, GET3, GGCT, GGNBP2, GHITM, GLA, GLO1, GLOD4, GLRX, GLS, GLUD1, GLUL, GLYR1, GMFG, GMPS, GNA15, GNAI2, GNAQ, GNAS, GNB1, GNB2, GNG5, GNG7, GOLGA4, GOLPH3, GPAA1, GPATCH2L, GPBP1, GPBP1L1, GPI, GPN3, GPR27, GPSM3, GPX4, GRB2, GRHPR, GRK2, GRN, GSDMD, GSN, GSTK1, GSTO1, GSTP1, GTF2A2, GTF2H1, GTF2H5, GTF2I, GTF3A, GTPBP4, GUK1, GUSB, GYG1, GYPC, H1-0, H1-10, H2AJ, H2AZ1, H2AZ2, H3-3A, H3-3B, H4C3, HACD1, HACD2, HACD4, HADHA, HADHB, HBB, HCFC1R1, HCST, HDAC1, HDAC2, HDDC3, HDGF, HDLBP, HERPUD1, HEXA, HEXB, HGF, HHEX, HIBCH, HIF1A, HIGD2A, HIKESHI, HINT1, HINT2, HIPK1, HLA-A, HLA-B, HLA-C, HLA-DPA1, HLA-DPB1, HLA-DQA2, HLA-DQB1, HLA-DRA, HLA-DRB1, HLA-E, HMG20B, HMGA1, HMGB1, HMGB2, HMGN1, HMGN2, HMGN3, HNRNPA0, HNRNPA1, HNRNPA2B1, HNRNPA3, HNRNPAB, HNRNPC, HNRNPD, HNRNPDL, HNRNPF, HNRNPH1, HNRNPH3, HNRNPK, HNRNPM, HNRNPR, HNRNPU, HNRNPUL2, HOMER3, HPF1, HPRT1, HSBP1, HSD17B10, HSD17B11, HSD17B12, HSP90AA1, HSP90AB1, HSP90B1, HSPA5, HSPA8, HSPA9, HSPB1, HSPD1, HSPE1, HSPH1, HTATSF1, HUWE1, IARS2, ICAM3, IDH1, IDH2, IDH3B, IDH3G, IER2, IER3IP1, IFI16, IFI27L2, IFITM2, IFITM3, IFT20, IFT25, IGFBP7, IGLL1, IL2RG, ILF2, IMMT, IMPA2, IMPDH2, INPP5D, INSIG1, IPO5, IPO7, IQGAP1, IRAK1, IRF2BP2, IRF3, ISCA2, ITGB1BP1, ITGB2, ITGB3BP, ITM2A, ITM2B, ITM2C, JAGN1, JPT1, JTB, JUNB, JUND, KBTBD11, KCNAB2, KCTD3, KDELR1, KDELR2, KGD4, KHDRBS1, KHSRP, KIAA0930, KIAA1143, KIDINS220, KIF13A, KIF22, KIF5B, KLF10, KLF6, KPNB1, KRCC1, KRTCAP2, KTN1, KYAT3, LAGE3, LAIR1, LAMP2, LAMTOR1, LAMTOR2, LAMTOR4, LAMTOR5, LAPTM4A, LAPTM5, LASP1, LBR, LCP1, LDHA, LDHB, LENG8, LEPROT, LGALS1, LIMS1, LIPA, LITAF, LLPH, LMAN1, LMAN2, LMO2, LPCAT2, LRMDA, LRPAP1, LRPPRC, LRRC41, LRRC58, LRRC75A, LRRFIP1, LRRK1, LSM2, LSM3, LSM4, LSM5, LSM6, LSM7, LST1, LTA4H, LTB, LUC7L3, LY6E, LYL1, LYRM4, LYSMD2, LYST, LYZ, M6PR, MACROH2A1, MAD2L1, MAGED1, MAGEF1, MAGOH, MAN1A1, MAP1LC3B, MAP2K2, MAP3K2, MAP3K8, MATK, MBNL1, MCL1, MCM4, MCM6, MCM7, MCTS1, MCUB, MDH1, MDH2, MEAF6, MED28, MEST, METAP2, METTL26, METTL3, METTL9, MFSD1, MGAT2, MGST1, MGST2, MGST3, MICOS10, MICOS13, MID1IP1, MIEN1, MIF, MIF4GD, MIS18BP1, MLEC, MMADHC, MNDA, MOB1A, MORF4L1, MORF4L2, MPC2, MPO, MPP1, MPST, MRFAP1, MRPL1, MRPL11, MRPL14, MRPL16, MRPL20, MRPL21, MRPL23, MRPL3, MRPL33, MRPL41, MRPL45, MRPL47, MRPL50, MRPL51, MRPL52, MRPL54, MRPL55, MRPL57, MRPL9, MRPS11, MRPS12, MRPS15, MRPS16, MRPS18C, MRPS2, MRPS21, MRPS33, MRPS34, MRPS6, MRTO4, MS4A3, MS4A6A, MSN, MSRB2, MT-ATP6, MT-CO1, MT-CO2, MT-CO3, MT-CYB, MT-ND1, MT-ND2, MT-ND3, MT-ND4, MT-ND4L, MT-ND5, MT2A, MTCH2, MTDH, MTF2, MTHFD2, MTPN, MVB12A, MYB, MYC, MYCBP2, MYDGF, MYH9, MYL12A, MYL12B, MYL6, MYL6B, MYO1F, MYO1G, MZT2A, MZT2B, N4BP2L2, NAA10, NAA38, NAA80, NACA, NANS, NAP1L1, NARS1, NASP, NAXE, NBDY, NCBP2, NCBP3, NCKAP1L, NCLN, NCOA4, NCOA7, NDUFA1, NDUFA10, NDUFA11, NDUFA12, NDUFA13, NDUFA2, NDUFA3, NDUFA6, NDUFAB1, NDUFAF2, NDUFAF8, NDUFB1, NDUFB10, NDUFB11, NDUFB2, NDUFB3, NDUFB4, NDUFB5, NDUFB7, NDUFB8, NDUFB9, NDUFC1, NDUFC2, NDUFS4, NDUFS5, NDUFS6, NDUFS7, NDUFS8, NDUFV1, NDUFV2, NDUFV3, NEDD8, NELFE, NENF, NFATC3, NFE2, NFE2L2, NFKBIA, NGLY1, NHLRC3, NHP2, NICOL1, NIN, NKG7, NLN, NME1, NME2, NMRAL1, NOC2L, NOL7, NONO, NOP10, NOP53, NOP56, NOP58, NOSIP, NPC2, NPEPPS, NPM1, NPM3, NPW, NR3C1, NRDE2, NREP, NSA2, NSD2, NSFL1C, NSL1, NSRP1, NSUN5, NTHL1, NUCB1, NUCB2, NUCKS1, NUCLEOLIN, NUDC, NUDT1, NUDT21, NUDT5, NUP214, OARD1, OAT, OAZ1, ODC1, OGFR, OGT, OLA1, OS9, OST4, OSTC, OSTF1, OTUB1, OTULINL, OXA1L, OXLD1, P4HB, PA2G4, PABPC1, PABPC4, PABPN1, PAIP2, PAK1IP1, PAK2, PAPOLA, PARK7, PARL, PARP8, PARVG, PAXX, PCBD1, PCBP1, PCBP2, PCLAF, PCM1, PCMTD1, PCNA, PCNP, PCNX1, PCNX4, PDCD2, PDCD5, PDCD6, PDHB, PDIA3, PDIA4, PDIA6, PDS5A, PDZD8, PEBP1, PET100, PEX26, PFDN2, PFDN5, PFKL, PFN1, PGAM1, PGD, PGK1, PGLS, PGRMC2, PHB2, PHF11, PHF14, PHF21A, PHKG1, PHPT1, PIGP, PIK3CB, PIN4, PITHD1, PKM, PLAC8, PLAGL1, PLD4, PLEKHA2, PLGRKT, PNISR, PNKD, PNN, PNRC1, PNRC2, POLD2, POLE3, POLE4, POLR1D, POLR1F, POLR1H, POLR2F, POLR2G, POLR2H, POLR2I, POLR2J, POLR2L, POLR3GL, POMP, PPA1, PPDPF, PPHLN1, PPIA, PPIB, PPIF, PPIG, PPM1G, PPP1CA, PPP1CB, PPP1CC, PPP2R3C, PPP2R5C, PPP3CA, PPP3R1, PPP4R3B, PPT1, PRAM1, PRDX1, PRDX2, PRDX3, PRDX5, PRDX6, PRELID1, PRIM1, PRKAR1A, PRKCB, PRKCSH, PRKDC, PRMT1, PROM1, PRP4K, PRPF38A, PRPF40A, PRPF6, PRPS2, PRR13, PRRC2C, PRSS57, PRTN3, PSAP, PSD4, PSENEN, PSIP1, PSMA1, PSMA2, PSMA4, PSMA7, PSMB1, PSMB10, PSMB2, PSMB3, PSMB4, PSMB5, PSMB6, PSMB7, PSMC3, PSMC5, PSMD2, PSMD3, PSMD4, PSMD8, PSMD9, PSME1, PSME2, PSMG2, PSMG3, PSMG4, PTBP1, PTDSS1, PTGES3, PTK2B, PTMA, PTOV1, PTP4A1, PTP4A2, PTPN2, PTRHD1, PTTG1, PUF60, PUM2, PYCARD, PYURF, QSOX1, RAB11A, RAB11B, RAB13, RAB14, RAB1A, RAB27A, RAB32, RAB34, RAB5IF, RAB7A, RAB8B, RABAC1, RABL6, RAC1, RAC2, RACK1, RAD1, RAD21, RAD23A, RAD23B, RALY, RAN, RANBP1, RANBP2, RAP1A, RAP1B, RASA1, RASGRP2, RASSF3, RBBP4, RBBP6, RBBP7, RBFA, RBIS, RBM25, RBM26, RBM3, RBM39, RBM6, RBM8A, RBMS1, RBMX, RBX1, RCHY1, RCN2, RCOR3, RCSD1, RECQL, RER1, RETN, REX1BD, RFC1, RFC3, RFK, RFLNB, RFXANK, RGS10, RGS18, RHEB, RHOA, RHOG, RHOT1, RIF1, RILPL2, RMND5A, RNASE2, RNASE3, RNASEH2B, RNASEH2C, RNASET2, RNF126, RNF13, RNF130, RNF138, RNF181, RNF24, RNH1, RNPS1, ROCK1, ROMO1, RPA3, RPIA, RPL10, RPL10A, RPL11, RPL12, RPL13, RPL13A, RPL14, RPL15, RPL17, RPL18, RPL18A, RPL19, RPL21, RPL22, RPL22L1, RPL23, RPL23A, RPL24, RPL26, RPL27, RPL27A, RPL28, RPL29, RPL3, RPL30, RPL31, RPL32, RPL34, RPL35, RPL35A, RPL36, RPL36A, RPL36AL, RPL37, RPL37A, RPL38, RPL39, RPL4, RPL41, RPL5, RPL6, RPL7, RPL7A, RPL8, RPL9, RPLP0, RPLP1, RPLP2, RPN1, RPN2, RPS10, RPS11, RPS12, RPS13, RPS14, RPS15, RPS15A, RPS16, RPS17, RPS18, RPS19, RPS19BP1, RPS2, RPS20, RPS21, RPS23, RPS24, RPS25, RPS26, RPS27, RPS27A, RPS27L, RPS28, RPS29, RPS3, RPS3A, RPS4X, RPS5, RPS6, RPS6KA1, RPS7, RPS8, RPS9, RPSA, RRM2, RRP12, RSL1D1, RSL24D1, RSRC1, RTF1, RTN3, RTN4, RTRAF, RUNX1, RUNX2, RUSC1, RUVBL2, RWDD1, S100A11, S100A12, S100A4, S100A6, S100A8, S100A9, S100P, SAFB, SAMHD1, SAMM50, SAP18, SARAF, SAT1, SATB1, SCAF11, SCAND1, SCCPDH, SCP2, SDAD1, SDF2L1, SDF4, SDHAF2, SDHC, SDHD, SEC11A, SEC22B, SEC31A, SEC61A1, SEC61B, SEC61G, SEC62, SEC63, SECISBP2, SELENOF, SELENOH, SELENOT, SELL, SEM1, SEPTIN11, SEPTIN6, SEPTIN7, SERBP1, SERF2, SERP1, SERPINB1, SERPINB10, SET, SF1, SF3B1, SF3B5, SF3B6, SFPQ, SFT2D1, SFT2D2, SGK3, SH3BGRL, SH3BGRL3, SH3KBP1, SHKBP1, SHMT2, SHOC2, SIN3A, SIVA1, SKA2, SKAP2, SKIC8, SKP1, SLC12A2, SLC25A3, SLC25A5, SLC25A6, SLC30A5, SLC30A9, SLC39A4, SLC39A9, SLC3A2, SLC40A1, SLC66A3, SLC75A1, SLIRP, SLPI, SLX9, SMARCC1, SMC2, SMC3, SMC4, SMCHD1, SMIM24, SMIM26, SMIM30, SMS, SND1, SNRNP70, SNRPB, SNRPB2, SNRPC, SNRPD1, SNRPD2, SNRPD3, SNRPE, SNRPF, SNRPG, SNU13, SNW1, SNX1, SNX14, SNX17, SNX2, SNX3, SNX4, SNX6, SON, SORL1, SOX4, SP1, SP100, SPAG7, SPARC, SPART, SPATS2, SPCS1, SPCS2, SPCS3, SPG21, SPI1, SPINK2, SPINT2, SPN, SPNS3, SPTLC2, SPTSSA, SRGN, SRI, SRM, SRP14, SRP72, SRP9, SRPRB, SRRM1, SRSF1, SRSF10, SRSF11, SRSF2, SRSF3, SRSF5, SRSF6, SRSF7, SRSF9, SSB, SSBP1, SSBP4, SSNA1, SSR1, SSR2, SSR3, SSR4, SSRP1, ST13, STK26, STMN1, STMP1, STOML2, STRAP, STT3B, STUB1, STXBP2, SUB1, SUMF2, SUMO1, SUMO2, SUMO3, SUPT16H, SUPT4H1, SUZ12, SVBP, SVIP, SYF2, SYK, SYNCRIP, SYNGR1, SYNGR2, SYPL1, TACC3, TADA3, TAF10, TAF15, TAF1D, TAF7, TAGLN2, TALDO1, TAOK3, TARDBP, TARS1, TATDN1, TAX1BP1, TBCA, TBCB, TBL1XR1, TCEA1, TCEAL4, TCF25, TCF4, TECR, TENT2, TERF2IP, TES, TESC, TEX264, TFAM, TFEC, TFRC, TGOLN2, THAP12, THOC2, THOC7, THRAP3, TIA1, TIAL1, TIMM10, TIMM13, TIMM17A, TIMP1, TIPRL, TKT, TLE4, TM9SF2, TM9SF3, TMA7, TMBIM4, TMBIM6, TMCO1, TMED10, TMED2, TMED9, TMEM106C, TMEM107, TMEM123, TMEM126A, TMEM138, TMEM141, TMEM147, TMEM14B, TMEM14C, TMEM160, TMEM164, TMEM167A, TMEM183A, TMEM205, TMEM208, TMEM219, TMEM230, TMEM243, TMEM256, TMEM258, TMEM38B, TMEM50A, TMEM59, TMEM87A, TMEM9, TMEM91, TMSB10, TMSB4X, TMX1, TNFAIP8, TNFRSF1A, TNFSF13B, TNRC6A, TNRC6B, TOMM20, TOMM22, TOMM5, TOMM7, TOP1MT, TOP2B, TP53, TPI1, TPM3, TPM4, TPP1, TPR, TPRKB, TPT1, TRA2A, TRA2B, TRAM1, TRAPPC1, TRAPPC3, TRAPPC6A, TRIR, TRMT1, TRMT10C, TRMT112, TSC22D1, TSC22D3, TSC22D4, TSEN34, TSN, TSNAX, TSPO, TSTD1, TTC14, TTC17, TTC3, TUBA1A, TUBA1B, TUBB, TUBB4B, TUFM, TWF1, TWF2, TXLNA, TXN, TXN2, TXNDC12, TXNDC17, TXNIP, TYMP, TYMS, TYROBP, UBA1, UBA2, UBA52, UBAC2, UBB, UBC, UBE2A, UBE2B, UBE2C, UBE2D2, UBE2D3, UBE2E1, UBE2G1, UBE2I, UBE2J1, UBE2K, UBE2L3, UBE2V2, UBL5, UBXN1, UBXN4, UFC1, UGP2, UMPS, UQCC2, UQCC3, UQCR10, UQCR11, UQCRB, UQCRC2, UQCRFS1, UQCRH, UQCRQ, USP1, USP3, USP32, USP48, UTP18, UTP23, UXT, VAMP2, VAMP5, VAMP8, VAPA, VARS1, VAT1, VCAN, VDAC1, VDAC2, VIM, VKORC1, VMA21, VMP1, VPS13C, VPS26A, VPS26B, VPS28, VPS29, VPS35, VSIR, WASHC4, WDFY2, WDR1, WDR11, WDR36, WDR83OS, WHR1, WIPF1, WRNIP1, WTAP, XBP1, XPO1, XRCC5, XRCC6, XRN1, YBX1, YBX3, YTHDF2, YWHAB, YWHAE, YWHAH, YWHAZ, YY1, ZBTB44, ZC3H15, ZDHHC12, ZDHHC19, ZEB2, ZFAND1, ZFAND5, ZFAND6, ZFP36L2, ZFR, ZMAT2, ZNF148, ZNF207, ZNF544, ZNF638, ZNF706, ZNG1A, ZNHIT1, ZWINT, ZYX
